Paper: PMC12857943
Gene lists read by software from the paper's tables and supplementary files (Rummagene). Names were converted to human gene symbols, whatever the organism studied; row order is not kept.

Column: pone.0340181.s003.xlsx-ST3-SYMBOL; pone.0340181.s003.xlsx-ST3-HGNC_ID
Genes (14): SLC22A2 PTPN22 HLA-DRB1 ATXN2 VPS33B NLGN1 LPA ABHD17C LONRF2 SH2B3 IGLON5 DEFB116 MLLT10 KCNK3
